Source: Rummagene, which extracts columns of genes from supplementary tables. Genes are given as human symbols even where the study used another organism, and not in the table's order.

Genes (17): PTEN, PRODH, MMP3, SDHA, MMP2, BMI1, ITPR2, AKT1, MAPK14, PDHA1, TNF, DAO, IGF2, LONP1, SDHC, TGFB1, RB1
Column: ijms-24-06748.nxml--Gene
Caption: reversed by UPla and Ulu, with the only exceptions being TNF, VCAN, and MMP2 (**Table 2**)  Genes significantly upregulated by H2O2 in HepG2 senescenceCDKN1A/P21MMP3PTENRB1CDKN1B/p27NFκB1MAPK14AKT1LONP1SDHASDHCPDHA1ITPR2TNFTGFB1IGF2BMI1VCAN/CSPG2MMP2DAOPRODHSLC52A1/GPR172B

Paper: PMC10095350
